Gene lists read by software from the paper's tables and supplementary files (Rummagene). Names were converted to human gene symbols, whatever the organism studied; row order is not kept.

Genes (182): GART, FAM20A, SLC6A13, ADRA1B, CHIA, CPB2, FETUB, GPLD1, IGFALS, C3, TF, AKR1D1, ORM1, PLG, TRPM8, F2, SPINK4, SHMT1, GRHPR, MRAP, CTSO, ALDOB, HABP2, SERPINA1, SLC38A4, IGF1, PPAT, BBOX1, CYP7B1, NTSR1, CYP27A1, N4BP2L1, PROC, HMGCS2, PRPS2, GCNT7, AFMID, C4A, KYNU, TMPRSS6, KLB, SERPING1, CYP1A1, MBL2, SERPINA9, C8A, TAAR1, IL1R1, SLC38A3, SPINK5, ABCA8, FGG, TMT1A, CFI, TPPP2, RTBDN, PANK1, GPR146, CYP39A1, AMACR, HGFAC, F11, GSTZ1, SLC26A5, F7, ELOVL6, FPGS, GBE1, PEMT, C8B, LGALS13, HRG, ARSD, CYP7A1, CLDN15, ADH1C, ATIC, CAPSL, FGF23, NME4, C1R, LPAR3, LIPC, TSPAN12, SERPINF2, GC, CYP2W1, DHRS7, FADS6, PAICS, HAL, SERPINA4, HMGCL, KIAA1958, NADK2, PSPH, MAT1A, PON2, AQP9, ASMTL, CP, IDO2, MTHFS, AHSG, HGD, FBXL12, TTPA, THRSP, SLCO1B1, HPS5, MASP2, PDILT, ADK, RBP4, KNG1, IL22RA2, SLCO4A1, F5, C8G, NIPAL4, CSF3, PAH, IL36R, AMBP, VWCE, ITIH3, SPP2, HPD, LYG2, S100Z, MCOLN2, ANGPTL3, SERPINA5, C2, GYS2, GIPR, XDH, PROZ, FAH, SERPINA3, F9, SERPINA10, AMT, C6, ALB, CFH, HAAO, CDK3, GHR, HS3ST3A1, ME1, VTN, RARRES2, FTCD, PHGDH, DUSP28, HNMT, ACACA, FGB, ENTPD8, HPX, SERPINC1, ITIH2, KMO, PPP1R3B, TDO2, MLXIPL, SLCO1A2, SERPIND1, IL20RA, IL1RAP, MC5R, AK3, C1S, APOC3, AMDHD1, ALDH8A1, STEAP3, C5, ABCA12, UROC1, FGA
Column: 12864_2019_5823_MOESM4_ESM.txt--A2M
Caption: reduced the set of transcripts being utilized for downstream analyses from ~ 26,000 to 3**4**  liver_enriched_genes_for_manuscript.txt. List of liver enriched genes. (TXT 3 kb)

Paper: PMC6580474
